Paper: PMC12265336
Gene lists read by software from the paper's tables and supplementary files (Rummagene). Names were converted to human gene symbols, whatever the organism studied; row order is not kept.

Column: 40168_2025_2150_MOESM3_ESM.xlsx-Table_S2-Unnamed_0
Genes (17): ACACA ACE2 ACOX3 ACSL1 BCL2L11 CD36 CPT1B FABP1 FADS2 FOXO3 G6PC3 LPL PC PIK3CA PPARA PPARD SCP2
